Gene lists read by software from the paper's tables and supplementary files (Rummagene). Names were converted to human gene symbols, whatever the organism studied; row order is not kept.

Genes (293): PTK7, NFYA, XRCC4, VDR, KCTD11, MMP24, TMEM139, LBH, ADAM12, TAGLN, MAFB, CILP, SMARCC1, SLC46A3, FSTL3, KRTAP2-3, PID1, S1PR5, LEFTY2, RASSF2, COMMD2, PRICKLE1, COL5A1, CSRP2, BST1, CTHRC1, RGS2, PDSS1, CADM1, IKBKE, NUAK1, KISS1, LOX, SCHIP1, COL8A2, EXTL1, MYO15A, SLC31A2, DBN1, PALMD, LZTS1, ENC1, PLXNB1, PLSCR3, IL17RD, PDGFA, CCDC124, COL10A1, CSF1R, IVL, TG, LRP12, TAX1BP3, ZNF362, THBS1, XYLT1, DUSP23, GNG4, NEB, TP53I3, GPC2, LAMC2, ADAM19, ADAMTS10, PXDC1, HAPLN1, LGALS9C, GPRC5B, GXYLT2, TSPAN13, TMEM87B, NRG1, HSD3B1, OR4B1, ANKRD1, TUBD1, CGN, COL4A4, SCRG1, SGPL1, TNFAIP2, CDK6, KCNN2, CMTM3, CCN2, RASL11B, GLIS1, THBD, FAM133A, INPP5D, NPC2, PPME1, LIMK2, IL1A, FBN2, OGN, NEXN, DHRS2, PPP1R13L, LIMCH1, PLPP4, SIK3, MDFI, LIMS2, SORT1, SPNS1, MFAP5, CLEC18B, TIGAR, NDST1, HOXB3, ZBTB5, SERPINE1, SEMA3C, CDH2, CCDC3, GADD45B, TBCEL, LRIT1, SERPINA9, TRAF4, TMEM117, NEURL1B, DKK2, NREP, NHLH2, FBXW9, LUM, MT1B, NKAIN4, SLC4A11, FPR3, INHBA, NPFF, SURF2, EGFL6, MMP14, NAP1L3, PDE11A, C1QTNF3, SOX4, ATG4A, RAD51AP2, DYRK2, NETO2, LTBP2, ANKRD52, PDP1, DYNC1I1, DAB2, KCTD4, ODAPH, SERPINE2, PLXDC2, RNF19B, LARGE1, DAAM2, HYI, CST6, TPM1, CTXN1, TNNC1, PDZRN4, DAAM1, ORAI2, VCAN, GDPD5, NPPB, FNDC1, ANGPTL4, LMO4, DAPK3, GARIN5A, NT5DC2, DGKI, GFRA3, TNNT2, SRPX2, DKK1, TXNDC5, CRLF1, NOG, BGN, LEF1, ZFYVE1, KRT14, FAM13B, NR3C2, OSR1, MFAP2, PRDM6, ADCY4, ACTN1, ARHGEF40, TNFRSF12A, GAS6, ANXA3, COL4A3, TEX15, SPSB2, FAM89B, SLC38A7, ITIH3, FN1, KRT17, DACT1, COL8A1, ACTA2, OGFRL1, CNN2, ST6GAL2, MEGF6, COL3A1, GPX3, CDKN2A, COL7A1, FAAP100, PMEPA1, CACNA1A, MOGAT2, ADGRG4, LRRN3, DNER, PXDN, COL6A5, GPC4, COL1A1, PCDHB9, NPR3, MEX3A, DSP, LYG1, STARD4, TFPI2, KCTD12, COMP, MEST, PCDHB11, LPXN, ALPK2, KCTD16, GLIPR1, SOX11, COL4A2, DCLK2, GLI3, COL4A1, MPP3, MMP2, HMCN1, HBEGF, EDN1, BMP6, RIN2, GARRE1, LGMN, LMCD1, MYL9, CDKN2B, NOX4, SPOCK1, AUTS2, HTR2A, LOXL1, FAP, SLC36A1, CDK14, CAPN6, TMPRSS2, CNN1, SDC1, ITGA11, FOXO1, LPCAT2, S100A16, RIMKLB, CCNJL, CLSTN2, METRNL, SFTPD, P4HA2, EFNA1, ANTXR1, SIPA1L3, AMACR, ELN, TP53INP1, TSPAN6, TUFT1, MAF, MARCKSL1, LRRC32, PCDHB14
Column: iovs-63-11-3_s002.xlsx-Upregulated-Gene_name
Caption: 0.05 and log fold change >1.0 was then generated using the limma statistical method (**Supplementary Material**)  Supplement 2

Genes (527): RNF24, PEG10, GRP, RASD1, NDRG1, PKIB, VMO1, CYP4A22, PKN3, CXCL12, HOGA1, IFIT3, GCM1, FOXM1, BOC, ABCA5, EAF2, MELTF, GPR162, BDKRB1, CASTOR2, CD68, PCSK1, MCHR1, SELENBP1, ST18, CXCL5, FST, FYCO1, CD82, IFI35, GSTM5, DYDC1, SMC5, ZG16B, MAGI2, WDR86, SOD2, PKMYT1, PON1, CIT, EFNB1, MOCOS, CDSN, PJVK, PGD, SCG2, AREG, NTN4, TMEM218, SPDYE3, ANXA10, SLC6A15, COLEC12, CRYBB3, DUSP15, SCARA5, ZC3H13, RIPOR3, AKR1B15, CXCL3, SERPINF1, POGLUT3, RBM46, AKR1B10, AKNAD1, SLC13A4, GLCE, CD52, SMAD9, GMPR, TAC1, LY6E, ASPM, TRPV2, SLC16A4, GDF15, CAPN9, RNF112, BROX, SYNGR1, TTLL10, RBM12B, PSMB9, C3, CLMN, CD109, IL13RA2, CCDC78, TIMP4, AQP2, GSTT1, ALDH6A1, PTGDS, TNFSF10, ADCY3, COL21A1, GADD45GIP1, OR8B3, NOX5, TLCD4, SOCS2, NRP1, IQGAP3, CPQ, HSD11B1, PC, BIRC5, NGF, GRXCR1, CD14, ID4, IFITM2, KCNJ2, TFPI, HJURP, PSORS1C2, SULT1A2, CXCL2, ZNF835, G0S2, CDK1, AVP, SOD3, IFITM1, ARNT2, SLFN14, WNT5A, XAF1, SSTR2, KIF2C, ASPH, ANGPT1, NDC80, VTN, ISYNA1, CUL4B, MAP3K5, OR2L3, CHRDL2, CHID1, HOXB9, PPA2, CXCL6, PHLDA2, PPP2R2B, LDLR, TAS1R1, SP8, LY6K, TMEM54, TCEA3, DLGAP5, CLMB, CLYBL, TIGD6, HMGA2, ZNF93, FAM107B, RABEPK, DUSP1, RBFA, DRC2, ERC2, LRRC10, CISD2, CETN3, SERPINA3, NQO1, PPP1R12B, CLMP, KRT82, MEP1A, CRABP2, TMX4, PEX5, CEP41, FOXB1, DEFB123, ACSL4, GGT5, C11orf96, MPZL2, SPNS3, C11orf52, CH25H, RNF32, NFE2L3, STEAP1, DEPP1, RMC1, EPHB6, ZNF69, APOD, TMSB15A, RND3, S100A6, RRM2, CDK5RAP2, PTP4A2, RGS16, ANKRD29, AKR1C3, IDH1, COL13A1, PTN, COL9A3, AKR1B1, CRH, C20orf204, CD9, MYBPH, OR7D2, SUSD2, NKG7, ZNF764, TMEM205, CHI3L1, SPC25, STOM, LBX1, HPCAL1, ALDH3A1, KCTD14, C22orf15, MSMP, LXN, CREG1, PTGIR, CLDN18, TMT1A, LRRC57, CABS1, ITGA7, FBXO2, CCR10, APOO, NDP, RTL9, SEMA5A, ALOX5, UBA7, HYAL1, UST, CNTN1, LRRK1, GCHFR, EREG, GSTM1, HMGA1, INHBB, ZNF486, ISG20, CEP55, TMEM74B, ELFN1, F2RL2, TRMT11, TBX10, CDT1, CTSK, ERMP1, SYNJ1, HHIP, CD83, C4B, COXFA4L3, CLDN11, CPNE7, ENO2, GALR3, PLA2G4F, CDC45, ERCC6L, WASF3, PRKCA, PTTG2, TNFRSF6B, LIPT2, BPIFB2, NES, ZNF366, OR6K2, SLPI, PCOLCE2, KRTAP1-5, ABCC3, ANG, PBK, MORC4, H3C2, PLEKHG4, TNFAIP6, ID2, ZRANB3, ASF1B, C4orf51, EMP1, IGSF8, LAMP3, PHGDH, IFI27, TAAR2, G6PD, HGF, LPAR3, SLC15A3, ITPR1, NDUFA6, APOL1, CDCA8, MME, TMTC1, PCOLCE, H2AC14, BDKRB2, TMEM116, LCE2A, KLHDC9, MT1G, HPRT1, SOX21, NHLRC2, NR1H3, ITGA8, ATAD3C, TMEM233, FHIT, EMP2, BID, PHF19, TMEM158, RIMKLA, PTTG1, PRC1, TENT5C, NET1, CXCL1, COL4A6, CD55, SPINK9, GH1, CATSPERG, CD4, NTS, GBP4, WASHC3, LYN, PLAUR, BTN3A2, CLRN3, HSPB6, EMP3, SCGB3A1, S100A4, BST2, SPON1, CITED2, SLC16A5, MYPN, PDE10A, CA12, NPY, TMEM45B, KRT19, TMCO4, APOBEC3G, TMEM37, PPP2R1B, PIR, HR, ANGPTL2, ZNF641, CENPF, SPP1, TOP2A, H2BC17, ALG9, GJD3, PDK4, ARL2BP, MCOLN2, CSMD3, BEST2, CDH13, PDLIM3, SPOCD1, CEND1, SEPTIN4, SOCS5, SMIM43, PDE3A, SEMA3B, MYCBPAP, CYTL1, LRP8, AMBP, TOX2, TLE2, ALDOC, DOK2, CCNA2, HMMR, CCNB2, TAS2R41, FOXF1, TK1, SLC7A11, STC1, RARRES1, CAV3, MOXD1, SLC43A3, CAMK1G, C1R, LYPD1, WFDC5, BMPER, MYOC, IGFBP1, FOXP4, OR5H15, CFB, DOK5, PCK1, STING1, EDARADD, EDNRA, CASP1, DDX60, PTGS1, SLC1A1, PAICS, G6PC1, IGFBP6, PCDHGA7, PRELID3A, TOX3, PTGER1, SERPINE3, TTC8, IL6, OSGIN1, MRGPRF, CDCP1, C1QTNF1, IRAK2, LGALS3, ADAM15, IFI30, ERAP2, CNTNAP1, TM4SF1, OR2T5, MGST1, TAPBPL, SEZ6, MRGPRX3, CALHM3, LACC1, FAM20A, PIP, RCN1, FAM174A, EDDM3A, PNLIPRP3, HCN2, TYMP, UTS2R, ZCCHC12, DLL1, LRRC26, TXNRD1, GREM2, FGG, GSTM4, ADAMTS8, CDKN3, STEAP2, ITGA10, C7orf57, ST3GAL1, ZNF831, PPARG, SMAD3, ENO3, SECTM1, DIRAS3, PI3, DUSP5, TPX2, RAB11FIP4, KLHL3, GALNT6, PRSS48, PLAAT4, ERRFI1, UBE2C, MLKL, CAMK1D, ZNF786, CYTIP, PBX4, KCNN4, S1PR3, AKR1C1, PCLAF, SCNN1A, INPP5E, PTPRG, MYLIP, TNFSF13, CYP2S1, FADS3, PDGFRA, NCF4, GLRX, CSGALNACT1, FAIM2, GPR176, FCGR2A, ALDH3A2, TSSK1B, FAM177B, HLX, BATF2, ASIC5
Column: iovs-63-11-3_s002.xlsx-Downregulated-Gene_name
Caption: 0.05 and log fold change >1.0 was then generated using the limma statistical method (**Supplementary Material**)  Supplement 2

Paper: PMC9547359
